Paper: PMC11103171
Gene lists read by software from the paper's tables and supplementary files (Rummagene). Names were converted to human gene symbols, whatever the organism studied; row order is not kept.

Column: BLOOD_BLD-2023-022241-mmc1.xlsx-IP-MS-Unnamed_1
Genes (2161): RBM22 CNOT2 NHP2 CSNK2B AP2B1 CDCA8 RIF1 COIL PSMC1 SORD PRDX5 CCT6A FAM162A ATP5F1B PEBP1 MRPS28 AQR COX5A DCXR HMMR CARS1 RP9 SUPT3H ANXA11 ERLIN1 CSNK2A2 MPO VCP HSPA5 KIF2C EIF2S1 SCO1 SNU13 CYCS KRT19 HIBCH SRRT RPS4X GALNT7 DDX41 POLR2K NUSAP1 PGRMC2 GABARAPL2 ASS1 TBCB H1-10 TF NUP62 NUP160 SNRPA1 SNAP29 FIS1 AFG3L2 YIPF5 MRPS5 CCAR2 MRPS30 SV2B METTL3 GOT2 TUBB4A COMMD2 RPL14 SEL1L MAPRE2 NDUFB1 IQGAP1 RPL34 MSH6 AK2 DNAJC9 MT-CO2 SRSF5 TRIM28 ESD EEF1G PPP2R1A SMAD1 DHCR7 PTBP1 SKIC8 RPL10 KIF11 GDI1 BCL7A NDUFAF1 TENM1 RAVER1 ANXA5 GNL3 AGK PITRM1 RPL22 SREK1 NDUFA12 CLTA H3-7 PRPF38A CEP170 PZP EIF3C LYAR DIS3 CAPZA1 RPS20 CD47 BCL2L13 PRC1 NDUFV2 AP2M1 RIOX2 HNRNPH2 TM9SF4 HSDL2 DPF2 ORC3 ENO1 CHTF8 DECR2 EPB41 SOX4 G3BP1 SWAP70 ATAD3A MRPS23 TECR TRRAP WAS ANXA7 PRMT1 STAM EMC8 HADHA KRT18 RPS6KA3 TOP1 CHERP HNRNPA3 SDHA UBXN7 ATRX MARCHF5 MLEC VTN DNAJC11 PPM1G ATP2B4 CARM1 COG8 SNRNP200 RPS27 MFAP1 CCNK ABCD1 PNKP SLC3A2 ASTN2 HNRNPUL2 TRIP11 EMC4 PPIA KRT14 GNAS WDR5 RBM15 BUD31 HNRNPA0 PRIM2 SLC75A1 RNF40 YTHDC1 NT5C2 POLD3 HSPA4 KRT2 RBBP7 RNASEH2C SNRPG DYNLL1 NUP214 RHOA HAT1 TMEM214 SERBP1 SLC25A17 KPNB1 MRPS18B TP53I11 SPCS1 ZGRF1 BLTP3A PRDX4 HADHB CUL3 IPO5 SNRPA CCT2 PDCD6IP P4HB CHMP6 KRT1 PCIF1 H2AZ1 SARNP AHCTF1 WBP11 RPL12 C1orf35 RECQL IARS2 AP1M1 SMAD2 NDUFAB1 GTF3C4 DEK SRM RAC2 AIMP1 DPM3 NDUFB10 MCTS1 PCK2 TRAM1 ATP5PD HMGN3 PPIL4 S100A7 HELQ EIF4H SEC62 TM9SF2 FAM76B NCBP1 CACTIN NDUFA2 GTF2I FLOT2 SRSF2 ACSL3 LSM8 SLC25A13 ERP29 COPG1 MRPS10 TMCO1 S100A11 THOC6 MIX23 GAR1 CNIH4 EXOC4 GTF2F1 PPIL3 MACROH2A1 STRAP HBA1 PYCR1 SUB1 NSMCE3 PCF11 KIF5B RPA2 PUM2 RSU1 APOA4 SCAF11 FAU PFDN2 CSTF2T HELLS DUT CRKL H2BC17 RALY DNAJB1 COXFA4 PSMC6 SUCLG1 UCK2 ALDH2 PGD TLN1 PDHA1 AGR2 AEBP1 QRICH1 TPRKB ARHGAP45 LCP1 HSP90AB1 TRIM25 ARHGAP1 RPS6 HEATR3 SMPD4 CHD4 APBB1IP PTPN1 NCAPG ARHGEF2 TRAP1 CDC42 THOC5 SMNDC1 KPNA2 HNRNPC PRMT5 ALDH16A1 GCDH VAPA TRIM21 FMNL1 RAB7A ACTR2 EIF4A3 EIF4B SMARCE1 PNN SAMM50 NSDHL VIRMA HBD CLINT1 NDUFA13 RAB8B PDCD6 LAMP1 DDX20 DDX47 FARSB RBMX MCM7 PPP2CB FAR1 ATP5MJ NAA15 PRPSAP2 ARPC5L SYK LRCH4 JMJD1C MRPS9 PSMC3 SCAMP4 HADH LDHB YWHAG SRPRA MARCKS PRPF3 DNAJA3 SFXN1 TMOD3 KDM1A FAM3C RPL19 TPM4 NXF1 SS18 PHB2 POLRMT MAGT1 PGAM1 NME1 AIP YME1L1 ACOX1 DDB1 TIMM9 TNPO3 UBE2D3 BTK CLIC1 SAMHD1 RPL15 CLASP2 KIF22 CDV3 ELP1 NUDT5 DCTN1 RPL28 PRDX6 SLC1A5 MYCBP2 EIF4A1 GOLPH3 LSM6 CD79B MTA2 ZNF326 RANBP2 TSG101 ARPC2 CCDC12 JCHAIN SRRM2 STIM1 VPS16 RACK1 HNRNPR RPL27A CCAR1 HDHD5 RPL26 NUP155 GLE1 EPRS1 EFTUD2 RPL30 PEX16 PUF60 NCSTN SLC12A2 TMT1A TMED4 ORMDL3 PSMC5 ELMO1 EMC10 MDC1 NDUFB4 HNRNPD TIAL1 ABCF2 ACAA2 CGGBP1 TALDO1 TRIP13 PTPN2 MRPL50 PSME3 BRD3 SF3B1 RAB10 IRF2BP1 VDAC3 PPP1CB COG4 AFDN POLG2 MLH1 NUP98 AARS2 RAB5C YTHDF2 PRORP CMTR1 HLA-DPA1 YARS1 ALOX5 AHCY ARHGAP17 NELFCD TBL1XR1 ME2 POLDIP3 RPL17 SFSWAP U2AF2 SPCS2 SNRNP27 LSM4 SFPQ DDX17 PATL1 HSPH1 SNRPB2 HCLS1 FEN1 HMGN2 PDAP1 ACAD9 PI4KA HSPA1A NIPSNAP1 LONP2 BTAF1 SNRPD1 GHITM PLK1 HM13 DDX50 DNAJA2 MORC4 LARP7 PRIM1 FXR1 ACSS1 SLC38A2 CBX5 ATAD1 CTAGE15 TYMS ARL6IP4 C1QBP NOL6 IPO4 PHF5A HP1BP3 GMPS SEC11A INTS3 HLA-C NEDD8 ACTL6A SCP2 ERCC5 PKM SSR4 SLC25A5 ESYT2 TLK1 MMAB DAD1 FKBP8 HNRNPDL PQBP1 LGALS9 SUMO2 SUN2 CDK9 SSR1 FADS2 COMT CWC22 RBM45 PTPMT1 HNRNPH3 CAND1 HACL1 ZMPSTE24 TTF2 SMC3 CCDC61 TUBB ARFGAP2 SEC16A HNRNPUL1 HBG2 NNT ARF6 PA2G4 SARS2 SEC23B ARL6IP5 PGRMC1 RPS9 LMNA MOB1B AHDC1 CDK11A DBNL NOLC1 ACTC1 CHAMP1 MAP4 CYB5R3 PSME2 H2BC11 MIDEAS DTYMK GNAI2 RABL3 RAP2B CIRBP PAFAH1B2 SEC61B EIF4E2 FERMT3 MACF1 RAC1 SEC31A ACTN1 HMGN1 DYNC1LI1 MTCH1 WDR75 ACSF3 B2M RPL39 MAGOH IDI1 CELF1 ACIN1 LRRC59 UBQLN1 PPP2R5D RSRC2 RPL35 SAR1A DDB2 TOP2A DNM1L EIF2A PRPF31 THOC2 RPL10A MRM3 SMARCA4 NOP58 APOB TPX2 ACADVL CYC1 RALGAPA1 PTRH2 PSMA4 PDIA4 TAPBP H2AC21 VKORC1L1 FASTKD2 PYCR2 WDR33 MRPL19 CUL5 ZC3H18 ATG9A BCKDHA NSUN5 NIBAN3 SMCHD1 FASN HMGB3 COPS6 LUC7L3 NUP58 DHX38 RUVBL1 TRA2B FH CCDC47 C10orf88 PAPSS1 BAG5 PCBP1 ZNF638 UBE2S ERG28 NOC4L RHOC AP2A2 ELAPOR1 VPS45 SCFD2 NDUFS5 SF3A1 AKAP8L DDX27 ZWILCH MS4A1 POLG UBTF WDR3 SEC22B HSPD1 MRPS31 ARF4 RPS6KB2 ERP44 RMDN3 EIF3G WDHD1 SF3B6 ANP32B XAB2 PICALM RBM6 CSTF3 AZGP1 EIF5A DCAF8 HSD17B11 UQCRC2 ETFA PEX14 BCAS2 WDR36 PFDN5 SEC61A1 EIF3J TM9SF3 ACLY AIMP2 PCID2 LASP1 RBM10 VARS1 CD70 COX4I1 URB1 ALG5 FKBP4 OCIAD2 EDC3 GALNT2 DTD1 RMND1 CISD1 FARSA MED1 RPL13A SCAMP1 IDH3A PSMD1 BZW2 S100A8 PLD4 CACYBP ITIH2 VDAC2 PDXDC1 HNRNPL RPS3 PTCD3 RBM20 DNAJC5 CWC27 NDUFB8 GNB2 CCT7 UQCRQ IK RTF1 GAB1 CLPX ATP5PF SSB DDX1 LCLAT1 RCC1 MX2 EZR VPS4B GEMIN4 TMED9 DNM2 PDHB BCLAF1 EDC4 H4C1 RBBP6 XPOT FAM107B SSR3 RRM2 MED17 PSMA8 STX16 MTHFD1L ZFPL1 PPID U2AF1 ADK SAFB RPS27L BMP2K RNMT SEC23A CEP131 EIF3L JAGN1 EMC1 SLC25A3 MRPL57 H1-5 PCBP2 CHORDC1 HK2 NDUFA6 MKI67 IPO7 CORO1C DKC1 EIF2AK4 KIN TBL2 LANCL2 NONO NDUFA3 MTG1 CLPP DLAT SAP30BP OAS2 PYCR3 GFM1 PDS5B DDX5 SUPT16H GTPBP4 CMPK1 NUP88 CPNE2 FBL RBM12B TMED7 LTA4H RP2 SMC4 EIF3D DST RBM14 FOXRED1 RPA3 ACTR5 KDSR BICD2 DNAJC2 FABP5 NDRG2 DLD HSP90AA1 RPA1 HS2ST1 VMA21 PRPS1 SIGMAR1 CAPZB RPS17 PPP2R5C SEH1L DDX42 KRT10 PIMREG ACOT8 LMAN1 OTUB1 RAN PCNA ZC3HAV1 MICOS13 ATP5MF-PTCD1 GNL3L MAD1L1 CPSF6 ADRM1 LTF TIMM21 NDUFA5 CDC37 EPS15L1 BOLA2 PPHLN1 HIP1 NDUFA9 ECI1 CAPN1 PSMC2 RASAL1 RRP36 PRPF4 OSBPL8 PFKM PDLIM1 TSN ECSIT SEC24B DHX16 HVCN1 PPFIBP2 PBRM1 NCBP2 RPN2 MOGS PPP1R8 KRT8 RPL24 USP11 MCMBP STX7 CELF2 YJU2 PSME1 CPSF7 ANXA6 ATP6V1B2 USE1 YWHAB PCLO POLDIP2 RNPS1 RBM27 DIABLO RPS15 GSTK1 KTN1 NDUFS1 SRSF10 CLNS1A RFC5 STMN1 SF1 APOOL CAPRIN1 CLK3 SHMT2 EMC7 IGF2BP3 STRBP RNASEH2A ABCC1 MTA1 RPL4 RPRD1A INCENP HDAC1 RALA ATIC TAF15 MCM5 RBM26 YBX3 NDUFS2 COG1 PSMD8 FBXL12 CD2AP MT-ND5 KNTC1 FUBP3 AP1S1 ALDOC CSAG2 TCL1B IRF8 ACTR3 DHODH NUP54 AP1B1 CPSF3 FDPS DBN1 SRSF9 RAE1 RDX DDX39B TMUB1 PCMT1 SF3A3 ATAD2 EEF1A2 TXNL4A ACO2 PRRC2C TMEM109 UBE2N CAP1 MDH1 GBA1 MRPS22 ATP2A3 CC2D1A NDUFA11 PIN1 RPLP2 ZW10 SACM1L DPEP3 RPS27A NTPCR GRK3 ALOX5AP HNRNPH1 CPSF2 RPL29 RSRC1 MTPN PSMD11 SCD PSMD12 MTX1 SPECC1L MCM2 DCP1A RRP9 ATP1B3 HMGB2 PPIL1 QKI AGPS OGT STIP1 PSMA1 MTCH2 ERCC2 SRRM1 TIMM8B ERH SMARCC2 GNG7 CSE1L FCRLA HARS1 EIF3K XRN2 TUBB6 NDUFS7 SRSF6 RPS14 CRIP1 WDR82 EXOSC6 C11orf58 PUS1 NUP107 HINT1 PSMB6 HLA-B MRPL18 BDH1 RPL32 DOK3 PPP4R3A MCM3 PFKL BCKDHB TECTA YTHDF1 ZNF207 SLC44A1 HLA-DRB1 ATAD3B CDK2 CDC73 POGZ PPP5C LYN VPS51 ATXN10 NIPSNAP3A PDIA3 GATAD2B CHMP4B SLC25A24 ARPC4 EIF5 MRPL11 FDFT1 VIM H1-0 CCDC6 AP1G1 RPL36 ATP6V0D1 MBD3 DBT TARS1 CAD RPRD1B PPP4R3B H2AC20 KHSRP YIF1A PRDX3 CCNA2 YWHAE SRSF4 LYZ SLC2A1 PRRT3 POLR2A TARS2 RHOQ PPP1CA DDRGK1 U2SURP GANAB MRPS7 CYP51A1 MGST3 TMEM268 PMPCA HSP90B1 RPS28 CBFB DDX23 TAP1 RPL9 MZB1 IPO8 RPS26 TTLL12 ELMOD2 KAT7 HLA-DQB1 IFI16 RCC2 MRPL1 TCERG1 HSPA9 CWF19L1 HLA-DRA COX5B RPS19 MRPL21 GIGYF2 ANXA3 RPS23 LPCAT3 INTS12 RARS1 HACD3 CDK4 NFASC NUP153 EXOSC4 PRP4K SYNGR2 UPRT RNF114 PSIP1 VPS26A RBM17 RBM8A ASNS MRPL10 HFM1 UBE2L6 OARD1 HNRNPA1 GUF1 CCDC90B TMEM259 RPL11 KPNA3 CDS2 TSLIG3B IQGAP2 SPEM2 TMED2 TIMM44 OSTF1 CD74 UFL1 KMT2D TAP2 GOLGA3 TTYH3 OCIAD1 GSTP1 HMGA1 ARL8B RANBP1 FUS TMEM205 MRPL39 NAGK EIF3H PSMB2 TSLIG3A SDHB API5 RPL7L1 CDK12 BCS1L EPN1 KRT5 RPL23A EIF4G1 PSPC1 PFKP M6PR RPS18 NUDT21 SMC2 NDUFB9 AP3B1 TOMM6 THUMPD1 RAB2A AIFM1 LIG3 ARCN1 UBA6 PUS7 PSMB5 ST13 UCKL1 ZC3H15 RPLP0 IMPDH2 LDB1 FCHO1 LMNB2 DPYSL2 LPXN DUS3L SUMO1 CCT5 TBCE GNB1 NRM AFF1 AP2S1 PAWR MTX2 RPN1 XRCC1 RNH1 HNRNPA2B1 NCKAP1L CCDC51 PAK2 ABL1 SRP54 RPS25 PRPF19 PCNP SH3GLB1 SH3GLB2 PRDX2 DOCK2 CDC5L SFXN4 SYNCRIP ATL3 WDR43 APOC3 TMEM41A PFDN6 WIPF1 TRABD TUFM PTDSS1 GRPEL1 CLPTM1 GOLGA4 AP3D1 TRIM33 SNRPB COPA HMGB1 ADNP ALB NCLN MYBBP1A IGF2BP1 DARS1 TOMM34 ALDOA RPL7A DAP3 NUBP2 DCTN2 RPL27 APOO DCD TMEM131L CSTF2 PTPRCAP OXA1L CCNT1 FKBP3 CKS1B NCAPD2 ARL2 MRPL48 RPS15A RPL18 TUBA1C PARK7 UBAP2L PHGDH SLC25A22 OSBP EIF4E POLD1 CS ALYREF LAMTOR1 PLAA UQCRB YWHAZ SRSF3 NIFK DOCK8 CRNKL1 TSPAN14 INTS13 EIF3I COX7A2 MORC2 HK1 TIA1 SYVN1 CPNE1 ADSL EWSR1 CYB5B NUP133 PRPF40A CKS2 SCARB2 SBNO1 PSMB1 NEK9 PEF1 SLTM PSMA3 HDGF SLC25A4 SURF4 ENDOG UQCRC1 MIF CHTOP TFAM CCDC88C IDH2 MAD2L1 MCM4 CHCHD3 RBM24 LSM7 PNP ANKRD30A CCNB1 TRIM72 OGDH RFC4 SNRPF NDUFS3 SLC1A4 NDUFV1 UQCRH ATM MRTO4 NDUFB11 CUL4B RAB21 SF3B4 UAP1L1 GTPBP6 SPCS3 SMARCD1 HTRA2 PARP1 SLC35B2 BRD2 PGK1 CCT3 DDX21 DAZAP1 PRXL2A THRAP3 OSTC SOAT1 SNRPD2 CD180 IRF2BPL EIF3B ACOX3 RPL21 VRK1 ARHGAP9 RAB35 GTF2H1 PCDHA3 HSD17B12 BAG4 SCAMP2 SERPINA3 SNRPE COPB2 RFC3 NANS TUBG1 PRPF38B ANXA1 GLRX3 LSM14B COX6C POM121C SEC11C WDR1 RPS5 IARS1 CPN2 ARMC1 KLC1 NCAPH YBX1 NUP205 AP1S2 DOLPP1 CP ADAM10 TMX2 SNAP23 HAX1 GRB2 HPX EIF4A2 TCF20 ENDOD1 STXBP2 GTSF1 TFIP11 WDR74 MAP2K2 NAT10 CCT8 RDH11 ARL8A UBE2I SHOC2 ARID1B ZRANB2 CUL4A ARHGAP15 TMEM126A PRCC ACAT1 SOX12 BANF1 RPL13 KMO TCP1 TOMM5 SNRPC CCDC127 NOP2 TCEA1 AASDHPPT ATXN2L TOMM70 POLR2E NUCLEOLIN MTFP1 NAPA BRI3BP CEP72 ABCE1 BZW1 MAP1A IGLL5 SUGP1 HSD17B4 CLP1 ARL3 GFRA2 NSF HSPE1 UFD1 S100A9 BSG RBM12 MRPL13 TOMM40 USP14 TLE3 ATP5MG AARS1 KHDRBS1 SLC25A11 ATP5ME PTBP3 COX15 PRAG1 RDH14 CSDE1 TXNDC17 SNRNP40 STAT6 ARHGDIA MRPS16 OGFR PLRG1 PAFAH1B1 NDUFB3 XRCC6 RCC1L ITSN2 MDH2 TTI2 MYH9 VDAC1 ACP1 SGO2 UFC1 GPD2 FAF2 CD72 CSRP2 XPO7 WARS1 ARPC1A EIF2AK2 GFPT1 HSD17B7 HSD17B10 UQCRFS1 H3-3B ATP5PO HRG LSM2 EIF6 ATP5PB TUBB2A GTF2F2 MAGEB2 LRWD1 CROCC LYPLA2 BAX IRF2BP2 ARID1A RFC1 PPP4R1 UGDH KIFC1 ORC5 NELFA TAGLN2 EP300 SNX1 CPT1A GPKOW PNPT1 RPS24 PRDX1 RFC2 RPLP1 GART LPCAT1 GADD45GIP1 ZFR NARS1 CTBP1 USP5 UBE2T EIF1AY CDIPT DDX39A SOD1 HDAC2 VAMP2 SRI PRPF8 AAAS NDC1 SENP1 RPL8 PBK LSM3 CDKN1B PSMF1 BYSL RPS7 NBAS C4A ITIH1 HLA-A RAD50 ZC3H4 DHX30 SETD2 SOX11 MGMT ARHGDIB VAMP8 NUP210 LMNB1 NOL11 ARHGEF1 NUCKS1 VAV2 PRKDC DDX24 SASS6 PELP1 SRSF7 ATP5F1A DBP METAP1 SND1 EEF1D SUN1 SERPINC1 CKAP4 IMMT YLPM1 RPS21 SAFB2 VPS33A NUP50 LDHA ARPC1B GMNN EEF1B2 DDOST ARF5 MAPRE1 BASP1 SMAD4 UBA1 LAMTOR3 MTHFD1 RPL3 ZHX2 SSBP1 XRCC5 KRT6A DNAJC7 ARGLU1 PSMD9 PEX11B CPSF1 ATP2C1 GSR SYNE2 ESYT1 KDM5A TOP2B CXCR4 SERPINB3 HMGCS1 HEATR1 RPS13 YWHAQ XPO5 CSK CISD2 METTL14 PPP1R10 RBM33 FIP1L1 LSM14A PGAM5 DRC2 SRP68 LSP1 ORC4 RPL18A IKZF3 SPTBN1 DSG1 H3C15 EIF2S2 SLC16A1 RUFY1 CKAP2 VTI1B COPS2 PTGES3 THOC1 CALR RPL23 DNAJA1 MRE11 NDUFB5 MT-ATP6 OLA1 PAICS HGS ERAL1 SCAMP3 GNPAT GLUD1 CREM H2AC6 SIN3A NOL7 AURKB MEGF8 SLC23A2 ELAVL1 FTL PPP2R1B RPS16 RNASEH2B LARS1 RPL7 CSNK2A1 FADS1 ATP5F1D CAT PMPCB RAB5B FLOT1 SUPV3L1 SLC4A1AP ATP5F1C RPS11 ACTR1A RAB14 EIF2S3 PSMA6 BAG2 HPCAL1 TRIR TKT TMPO ITIH4 BAZ1B SART1 RBM25 TUBGCP3 STX17 NAP1L4 PPA1 EIF4G2 ABHD5 TRMT1 TRA2A LRPPRC FASTKD4 QPCTL MAVS ABCF1 CSTF1 RAB6A PPIH PRPF6 APRT ACOT13 CNP GNAI3 MPDU1 GRSF1 RPS2 UBXN1 SCAF4 NDUFS8 CLASP1 ALDH5A1 LMAN2 MBNL1 HNRNPK MRPL22 C15orf40 SLIRP SON VCL SRP9 CNOT1 SEC23IP PAFAH1B3 SPTLC1 THOC7 HNRNPAB PDCD4 ETF1 IPO9 ACSL4 SMU1 MSI2 KIF2A SRSF1 SF3B2 NCOA5 ALDH18A1 RSL1D1 DDX6 APMAP NSFL1C RPL38 TMEM70 TMEM160 GLS SAE1 STAT2 ATP13A1 LANCL1 INPP5D TBL3 REPIN1 PMVK PSMD3 NUP35 CDKN2AIP IRAG2 EP400 ATP6V1A POLR2C SUGT1 IST1 TFRC ECPAS ITPR2 STX10 DERL1 DHX15 TXNL1 MRPL54 AKR1B1 TIMCC TOMM22 PSMD14 SF3A2 SIPA1L1 MTAP ATP1A1 CCT4 LBR RAB1B BTF3 RAB18 ERLIN2 FANCI NDUFA10 FTH1 RCSD1 TARDBP NELFE COX6B1 IRF4 NOP56 NACA TMED5 RPS10 GAPDH DYNC1H1 SRP14 ARHGAP4 ACOT7 SDHC VASP PRKAG1 SPTAN1 NUP188 CFDP1 TIMM17A AHCYL2 SMARCB1 HNRNPU ZC3H14 TIMM50 SLC25A1 PREB PSMA5 ISY1 TOR1AIP1 CFL1 PIN4 EIF3E MCM6 PIBF1 NUDC SPN CNN2 RPUSD2 LEMD3 PDS5A TPM3 RPL22L1 DRG1 SLC7A5 RUVBL2 TNPO1 TPI1 ATP6V1E1 ATP5F1E USP10 TRMT10C BRAF RPL5 FLNA OPA1 SMC6 WASF2 EXOSC2 LRRC47 STAT1 CPOX RTRAF RPRD2 CDK1 TIMM13 PDE12 CYFIP2 ARPC3 KIF4A TMED10 C3 SUGP2 MRPL3 MT2A ATP1A3 IKZF1 UBXN4 RRP12 H2BC5 GCN1 EEF1E1 CLTB FAM50A KRAS ARL6IP6 PTBP2 RPS3A LUC7L2 GTF3C1 USP9X CORO1A MYL6 BPTF SMARCA5 MSN HS3ST4 GTF2B EBP XPO1 TRIM4 PLEC VPS37B NUMA1 EVL DDI2 GLO1 RUNX1 TMEM33 RBBP4 RANGAP1 PNPLA8 SLC25A12 ARPC5 ECI2 G3BP2 STOML2 H1-4 USP39 TCF12 METTL1 TMEM123 CTPS1 GPATCH1 RBM39 PTP4A2 ACBD3 TCL1A ACTB PLCG2 RPSA TSFM CBX3 TUBB4B MED14 TAPT1 HSPB1 PSMD13 ZNRF2 SRP72 SF3B5 CTDP1 PABPC1 EEF2 UHRF1 SSRP1 MFF TPR CANX LPGAT1 SART3 AHNAK SMC5 TMX1 VPS35 ACADM PPIB LONP1 LSS LEMD2 SPC24 EEF1A1 NUP93 NDUFAF3 HNRNPF CALM1 SMC1A GPI NELFB ANP32E DHX9 FUBP1 AK3 PWP2 PSMD2 PPP1CC PMS2 HNRNPM BCAP31 ARL1 EHD1 PABPN1 RPS12 PTPN6 SLC12A9 GRHPR TYSND1 GTF2E2 DNMT1 KARS1 UTP4 DDX18 AGPAT5 HLA-DRB4 KRT9 RPL35A SNRNP70 GEMIN5 TRMT6 HSPA8 ABCD3 ADD1 MPZL1 DDX3X NUP85 SNW1 ATP2A2 RBM3 MRPL44 SMARCC1 GALNT1 AHSA1 CTNNBL1 MYL12A BKGD CNDP2 A2M NAMPT UQCR10 DNAJC8 DHX36 SMARCD2 NOP9 SLC38A1 ACAT2 AP2A1 TEX10 RAB11A SCCPDH MTOR LIG1 TERF2 RPL36A PAXBP1 HSPA14 USP7 NASP NOP14 RBM5 STK4 GALK1 ADAR MRPL9 EEPD1 TMED1 NOSIP ESS2 RAP1B CDC45 PTPRC EML4 ATP6V0A2 STX12 RPL31 NUTF2 SRSF11 MRPL49 MSH2 BUB3 EIF3F ARF3 EIF4ENIF1 DSTN MRPL12 RRBP1 SLC25A6 SCNM1 SIT1 CSNK1E HIP1R NAP1L1 ABI1 SERPINB9 CTR9 SEC63 MZT2B MYH10 ABHD10 DLST CPSF4 DDX56 PCM1 ANXA2 SYMPK ILF2 EMD CD81 RPL6 DDX46 PHRF1 TOMM20 CCND1 RPS8 MT-ND4 EIF3A TXN GPM6A CBLL1 TBCA RB1 CLTC RTCB ILF3 RBM4 MTPAP SEC24C BID SNX5 DYNLT1 TCF25 VAMP3 NUP37 SUCLA2 ORC2 RNF20 MRPL4 PRSS21 PHB1 HCFC1 PPIG SMG9 CKAP5 STT3A ARMCX3 PES1 SET COPB1 HDLBP VAPB MTREX SNRPD3 MATR3 COX7A2L TUBA4A NPM1 LUC7L DCP2 NIPSNAP2 TPD52L2 PFN1 BRK1 POLA2 EXOSC10 APEX1 SF3B3 NME1-NME2 STT3B H3C1 POR MACROD1 PDIA6 GDI2 EIF3M SUPT5H TCOF1
